Gene lists read by software from the paper's tables and supplementary files (Rummagene). Names were converted to human gene symbols, whatever the organism studied; row order is not kept.

Genes (11): CD19, CD8A, CXCR5, EBI3, HLA-F, IL6, ITGAM, ITGAX, PLAU, THBS1, TIMP2
Column: 1471-2164-11-S5-S9.nxml--Gene
Caption: Table **4**  List of the human genes in the INHGI with the 10 highest morbidity scoresTFRCITGA5LTFSFTPDTHBS1TIMP2TGFB2CGASPP1FLT1NOL3

Paper: PMC3045802
